Paper: PMC9531856
Source: Rummagene, which extracts columns of genes from supplementary tables. Genes are given as human symbols even where the study used another organism, and not in the table's order.

Column: 40142_2022_Article_203.nxml--Gene
Caption: the presenting dermatological, non-dermatological and oncological features of the major adult-onset genodermatosis-associated HCPS (Table **1**)  Summary table of genodermatosis-associated hereditary cancer predisposition syndromesFHFLCNPTENPTCH1 or SUFUSTK11CDKN2A or CDK4BAP1PRKAR1AMEN1RETAPCMLH1, MSH2, MSH6, PMS2, EPCAM
Genes (9): APC BAP1 FH FLCN MEN1 PRKAR1A PTEN RET STK11
